Paper: PMC9547596
Source: Rummagene, which extracts columns of genes from supplementary tables. Genes are given as human symbols even where the study used another organism, and not in the table's order.

Column: oarrr-14-195.nxml--Unnamed_0
Caption: MMP gene primer sets that were designed with the PrimerExpress application; (Thermo Fisher Scientific) (**Table 2**)  Primer Pair Sequences, Melting Temperatures, and Resultant Amplicon Size (Bp) for MMP/GAPDH Analysis by qRT-PCRMMP-1MMP-2MMP-3MMP-9MMP-13GAPDH
Genes (5): GAPDH MMP13 MMP2 MMP3 MMP9
